Paper: PMC4380285
Source: Rummagene, which extracts columns of genes from supplementary tables. Genes are given as human symbols even where the study used another organism, and not in the table's order.

Column: v1.xml-Table_2-Nearest_Gene
Genes (11): PLN, RNF207, ATP1B1, KCNH2, KCNJ2, LITAF, KCNE1, NOS1AP, NDRG4, SCN5A, KCNQ1
